Paper: PMC7540257
Gene lists read by software from the paper's tables and supplementary files (Rummagene). Names were converted to human gene symbols, whatever the organism studied; row order is not kept.

Column: EJHF-22-1415-s001.docx-0-Primer
Caption: are displayed below, for the full materials and methods section, see online supplementary Methods **S1**  Methods S1. Supplementary methods. Table S1. Primer sequences as used for RT‐qPCR expression analyses. Table S2. Multivariable logistic regression analysis between the prevalence of selenium deficiency (< 70 μg/L) and baseline characteristics. Table S3. Baseline characteristics of healthy controls against BIOSTAT‐CHF patients. Figure S1. Geographic variation in serum selenium concentrations. Figure S2. Kaplan–Meier plots by quartile of selenium concentration for the primary endpoint of all‐cause mortality or heart failure hospitalization and the secondary endpoint of all‐cause mortality  Click here for additional data file
Genes (10): FIS1 HK2 LDHA MFN2 NOS2 PKM PLN RELA RPLP0 SLC2A4
